Source: Rummagene, which extracts columns of genes from supplementary tables. Genes are given as human symbols even where the study used another organism, and not in the table's order.

Genes (1356): CALU, PDIA6, CASK, YWHAE, LAMB2, ROBO1, RAD23B, UBA6, PLCH1, LTBP1, GRN, LRRC47, INHBA, DCTPP1, ERO1A, SEC23A, UBE2L3, NPLOC4, ALDH2, EIF3H, PSMA5, RAB11FIP1, G6PD, TWF2, WDR1, CELSR2, GM2A, LGMN, CBX3, HNRNPK, PDLIM2, TGFB2, TGFBI, IMPDH1, GNPDA1, PSMA6, GOLM1, IGSF8, SEC22B, YWHAG, OLFML2B, NNT, PUDP, CAD, EIF2B2, HSPA1L, GOT2, PSMB5, CD109, SPARC, RIDA, FUS, EPHB4, PSMC4, FHL2, PAK2, PTPRK, PRMT6, CFB, CD44, EFNA1, SARNP, LRG1, LRP12, RPL22, OR10J5, NAPRT, GSPT1, SAFB, CYCS, CREG1, TBCB, MICA, PLXNB1, CPVL, TPD52L2, PGLS, NIT2, ADGRE2, PPIB, DYNC1LI2, CCN1, CRYL1, IGFBP4, PPP1CB, HSP90AB1, ATRN, SSB, TFPI2, DUT, TKT, FBLN1, SERBP1, LAMTOR3, PLOD1, TIMM9, CFH, DDB1, EWSR1, SNW1, NAP1L1, COL5A1, EML2, UBE2V2, FLNA, S100A11, EPHA1, EIF3M, KRT2, TNC, GDI2, CTTN, DDT, B3GALT6, CALR, ADAM10, ATP5F1B, GLRX, CSTF1, AP1M2, STIP1, TFRC, FETUB, CCT4, FST, ALDOC, DNASE2, RUVBL1, NAMPT, CCT7, PTPRF, EIF5, USP5, ACTR1A, GCSH, SCRN1, RAB11A, BOLA2, ANG, BTD, TSPAN15, GLOD4, PDCD4, ORM1, PGP, CCT5, KRTAP4-12, SERPINB6, PRKACA, EIF2A, MB, HBB, TAGLN2, CALM1, GRHPR, PSMC3, TPP2, DCPH1, EMILIN1, TPM4, PRPF19, CD81, AKAP8, MSN, NASP, EPS15L1, VIPR1, TINAGL1, BRDT, CCDC80, LCN2, VCL, XRCC6, COL8A1, PLG, SIL1, DCAF7, DCPS, PSMB6, BROX, CRELD2, CTBS, SLC39A10, PARP1, KRT16, DAB2IP, HPX, FN1, GDI1, KHDRBS1, DPYSL3, IGSF3, MDH2, PDXDC1, TARS1, H1-4, LMNA, LAMB1, AIP, PFDN5, GALNS, PKM, SH3BGRL, IGFBP7, PTPRU, HMCN1, SUSD5, KRT1, ANXA2, TACC3, EHD1, RCC1, ITGBL1, RBM3, COPS6, FAHD2B, BTF3L4, APEH, PLXNB2, SFPQ, ZPR1, EIF3L, AHSA1, NPEPPS, LIMK2, HMGN1, APLP2, OXSR1, CTSL, UBE2S, THOC2, QSOX1, RPSA, PDAP1, RCC2, DNM2, PSMD14, NUDCD1, SDCBP, ADPRH, H2AC12, RAB5A, CLIC1, CYRIB, LDLR, DPP7, COL4A1, NDRG3, PPP2CA, PSMA3, ZYX, KPNA2, CPSF6, RNH1, COPE, MAT2B, PSMD2, CSTB, CTNNA1, TWSG1, EDC4, ASS1, PICALM, HTRA1, ILF3, PSMB4, TPI1, GET3, DNAJC3, NT5DC1, ZNF185, NUCKS1, CFL2, IFT25, PSMA2, LMAN2, THSD4, LUC7L2, STRN3, CMPK1, PRKAR2A, NUDT2, PTMS, PRPF40A, ECHS1, TGM2, SERPINA5, ERBB2, DDAH1, AP1G1, HMGB3, PEPD, TAF15, AHCY, TXNRD2, HSD17B10, POLR1G, NAPA, ELOC, B2M, CBS, P4HB, PSMD5, RPL12, RNF114, SDF4, S100A16, MCM3, GSTO1, PRNP, MEAK7, PTBP3, ZNF292, NPM3, CD46, KRT8, SLC22A2, MIF, HSPA4, LMNB1, MEMO1, TWF1, VIM, CLSTN1, GFUS, TFF1, PXDN, HIP1, CDK1, USP7, COPG1, ELP2, U2SURP, ASL, PITPNB, ADGRG1, EIF3F, PTBP1, MAP1B, DDX3X, VPS13B, SPOCK3, PARK7, ACAT2, EIF6, LACTB2, PCNA, FUBP1, OSBP, PFN1, HSPA9, PSMB3, TRIM33, CPQ, FKBP3, PCOLCE, PTPA, APOA1, UBE2D3, MCM5, PRMT5, PCMT1, GAMT, DDX42, EIF5B, CBR1, SNRPB, PTPRJ, PSAT1, F11R, DAG1, CRISP3, PEBP1, CRTAP, PLPBP, KRT7, ABHD14B, ACTG1, HPRT1, ABCE1, DDX23, FAM234A, TXNL1, FSTL1, SEMA3F, PPA1, CAP1, PSMB1, SF1, ANGPT1, AK2, COPS4, FUCA1, UCHL3, GIPC1, BGN, ERP29, EIF3E, PFKP, TATDN1, EPS8L2, POLR2I, DDAH2, EIF3D, TCP1, CDC37, SRM, KAZALD1, RPS3, SNRPD2, NAXE, ADGRL2, SAE1, CRYZ, CAST, LUM, GNPNAT1, KYNU, H2AZ2, ARHGEF1, IPO7, CHD4, AKR1C2, BAG6, GRB2, TUBB, PPP3CB, CNTN3, PREP, PLEC, MCM2, SNU13, GINS3, C1QBP, IFT46, PGK2, LTA4H, SF3B5, BNC1, PPIF, ARPC2, SH3BGRL3, NCAPD2, PLEKHA7, CUTA, CAPNS1, SNRPB2, DHX15, H2AC20, RAPH1, PSMD11, AIFM1, APP, SEMA4B, ARPC5L, PGRMC1, PSMD8, FAH, RPL10A, ARHGDIB, ACTR2, PSME1, PRSS23, CNOT12, PSMA7, ITGAV, FKBP1A, KIF5B, TOP2B, NQO1, PAFAH1B3, TRMT6, ITGB1, PSMA4, XRCC5, HNRNPAB, PA2G4, EIF4A2, ST14, LGALS3, SOD1, CCT8, SEC24C, LSM3, ESD, EEF1A1, CD320, TRIM28, GSTP1, PRDX1, RNPEP, AZGP1, RUVBL2, CHORDC1, COLGALT1, PYGB, PPP5C, MEGF8, PUF60, MCM4, AHNAK, MARCKS, GGH, TBL1XR1, PPL, RAP1B, HIP1R, CFD, SCPEP1, EEF1G, BANF1, NUTF2, HS1BP3, PGM2, SSRP1, NAGK, IFI30, TNFRSF12A, CTSD, HMGA1, CTSZ, GAPVD1, SPTAN1, MANF, NUCB1, HNRNPH2, RPLP0, PGK1, TIMP1, GSTM3, NUDT21, OTUB1, SET, RPS21, DBNL, SFN, ADH5, SPTBN2, SERPINA3, SKIC8, DSC2, CTSB, CKB, LSR, HEXB, KRT14, LDHB, PDGFD, MVP, CCN2, HAT1, HNRNPH1, RBBP7, LOXL2, COL1A1, ATOX1, EFNA5, EXTL2, IGFBP6, SALL1, PTMA, COL12A1, H4C11, UBR4, SPTBN1, PCBD1, ROCK2, ATXN2L, GAA, BZW1, ACTB, CCT3, PRKCSH, COL6A1, KPNB1, RNASET2, DYNC1H1, TPD52, DCN, CDV3, STAT1, HSPE1, PPP2R1A, DENR, MATN2, SERPINH1, CTSV, EEF1A2, GGCT, ATP6V1A, CHST14, GPI, EIF4G1, COPS3, STAT3, ERP44, SMARCA5, VBP1, GART, ATP1A1, CLSTN3, CACYBP, RBBP4, GSTM2, EIF5A2, YWHAZ, FGA, NEO1, NPC2, LAMTOR1, HNRNPA3, EIF4A3, SUMF2, PSMC5, FASN, LDHA, CD9, ANP32A, NANOS1, PLXNB3, EIF2S2, TXNDC17, ICAM2, SRI, HNRNPA1, C3, ZMYND8, FLNC, HNRNPD, CDH4, PLBD2, VWA1, ENOSF1, PFKL, IFT140, EIF3B, APOH, FLYWCH2, VAT1, H3-3A, TXN, NMD3, ARPC1B, UROD, DCXR, ALAD, HSPA5, IVL, C9, EEF1D, BPNT1, SLPI, COL7A1, HMGB1, ANK3, REXO2, XPO1, LAMB3, HUWE1, HDHD2, EGFR, ANKFY1, FAM3C, H3C15, TRIP10, POSTN, SHROOM1, CTSA, TSR3, CD59, SMARCC2, RPA3, ARPC4, PRDX3, RCN1, HSPD1, SNRNP40, MYO1C, BLVRB, CDCP1, PLAUR, CASKIN1, L1CAM, CRIP2, SUB1, RAC1, FH, SUSD2, PXN, GNAS, PSMD3, ST13, PPP1R7, LOX, HGS, LFNG, PRDX4, CST3, PPIL3, MET, EDEM1, YBX1, CAND1, DNAJC8, IPO5, GATD3, RBBP9, AHSG, PSMA8, UBXN1, BASP1, ECM1, CBX5, TRIM25, BCAM, WDR5, GFPT1, XPOT, PAICS, HNRNPF, SEMA7A, MTPN, UXS1, TPT1, ELOB, CXCL12, COL18A1, LAMA5, TXLNA, HSPB1, DKK1, DYNC1LI1, MYDGF, CAPG, PLOD3, SNRNP200, IMPDH2, FABP5, ACTN4, ECH1, HADH, ARHGAP17, ARCN1, POP1, GSS, PROCR, PDXK, UGP2, RDX, DLG3, SHTN1, MDK, MARCKSL1, STX12, SNRPD1, ACO2, PAK3, CLIC4, BCCIP, LAP3, LTBP3, CELSR1, BAG3, COL5A2, EPM2AIP1, PLS1, TUBA1C, DARS1, EPRS1, GAPDH, LUC7L, XYLT2, PDLIM1, ULBP2, HSP90AA1, COPS5, FBN1, QPRT, ELP3, NRDC, ADAMTS4, VPS35, RARS1, UNC45A, MMP2, HNRNPUL2, DSG2, MYH9, CDKN1B, MACROH2A1, GMPS, CD276, SPINT1, TXNRD1, APEX1, IRF3, FREM2, SERPINE2, NEU1, SBNO1, SRGN, SEMA4C, RTN4, DDX17, TPM1, PRDX6, YWHAQ, PLAU, MED12L, SERPINA1, SRRM2, MUC5B, F2, LXN, COL4A2, CAPN2, LOXL1, PGAM1, RPL23, ATP6AP1, PFAS, CPE, ATIC, PYCARD, CORO1C, ITGA1, HSPH1, PAK4, THBS1, DNPEP, SPINT2, ENOPH1, MCM7, DEK, GMFB, CAPN1, MYG1, PSMD7, F8A1, ENO2, PDIA3, SOX10, CBX1, CNDP2, SORT1, CALD1, ALB, AFP, LSM1, CHST3, SEPHS1, PABPC1, EIF3J, PPM1G, VTN, COL3A1, NPEPL1, PCBP1, FSCN1, NSFL1C, GSTM1, WARS1, TBCA, DTYMK, LYPLA2, CCAR2, ACP1, CELF1, P3H1, PRCP, NIF3L1, RRBP1, CADM4, SYNCRIP, PSMC6, DDR1, RABEPK, ACAA1, CCT6A, DLG1, PDCD5, TGFB1, ACP5, PIN1, S100A14, VCP, OLR1, SHMT1, SLC12A2, BAMBI, UPF1, UFM1, EIF5A, PDCD6IP, IGFBPL1, RPS25, ACOT7, NIT1, CTSC, RPLP2, GLA, VPS28, LGALS3BP, RBM39, PSME3, ADISSP, HIBADH, CNBP, EIF4E, GATAD2B, EFEMP1, TMPO, AP1B1, FBLIM1, TMEM132A, NECTIN1, PFDN2, OLFM4, YWHAB, MAN1B1, MAPRE1, CA2, TIMP2, A1BG, AREG, FUCA2, PSMD1, ENO1, PLOD2, BLVRA, CDH1, VAPB, AGR2, CORO1B, AP4E1, U2AF2, DSTN, ELAC2, LSM2, TUBA1B, RPL38, ESYT1, TKFC, COL6A2, LAMC1, CARHSP1, SND1, PACS1, SKP1, INHBB, PTPN23, PUS7, EIF2S3, GSR, LRRC59, ALCAM, MYCBP, KIF23, LIPA, CYFIP2, HEBP1, CKAP5, EPPK1, TPR, PAFAH1B1, FXR1, PPP6C, MTHFD1, HSPA8, CNN3, ME1, PGD, SPOCK1, NARS1, HSPA13, ERAP1, THUMPD1, TGFB3, METRNL, NHERF1, GDF15, DRICH1, PPT2, FKBP2, PTPN1, STARD10, EPHA4, QSOX2, HNRNPA2B1, DDX1, DYNLL1, MYL6, PLS3, HNRNPU, HSP90B1, TMEM165, SLC3A2, MINPP1, KPNA4, CPXM2, RO60, PFN2, STC1, TXNDC5, COL1A2, TALDO1, HNRNPL, VCAN, SERPINE1, RANBP1, CCN5, NMT1, IGFBP3, PTK7, KRT18, EIF4H, ERH, SART3, DSP, AP2A1, IGFBP2, KARS1, ATP6V1B2, TSN, ANP32E, COPS7A, HEXA, ABRACL, AKR1A1, PPT1, NCAM2, PSMB2, GLB1, COMT, EIF3C, SMYD5, S100A13, PSMA1, EEA1, COTL1, UBE2N, CSF1, PSME2, PIN4, HNMT, PTN, PDLIM5, AGRN, CAPZA1, CRK, PHGDH, TPP1, GPC1, HNRNPC, EIF4A1, MYL9, TLN1, LONP1, SF3A1, GLUL, DKK3, GNA13, KRT26, UBE2I, OSMR, PLIN3, ARF6, GLO1, SF3A3, CA12, MDH1, NRCAM, PROS1, LYPD3, CLU, WDR35, FLNB, GANAB, MAPK14, EZR, CLTC, FHL1, ACTR3, ACLY, CAPZB, SEZ6L2, RNASE4, GLG1, MAP4, DHRS2, KRT9, SORD, TIMP3, CTNND1, ETF1, KRT19, ANP32B, MAN2A1, AKAP1, RBMX, DNAJB11, NAP1L4, PAM, IGFBP1, SULF2, CHRDL1, NIBAN2, EEF2, CRKL, MCTS1, HSPG2, LOXL3, UBE2V1, CLSTN2, CTSH, PNPO, FUT8, AP2B1, CRIM1, HEBP2, PRMT1, METTL1, G3BP2, TACSTD2, PACSIN2, ACO1, RPLP1, STXBP3, UBA1, GFRA1, AIMP1, HNRNPR, HSBP1, NUDT5, RELT, HINT1, AARS1, NME2, SVIL, MFAP2, AKR7A2, JUP, DDX39A, KRT3, ELAVL1, YTHDF3, TF, CANX, SMS, OLA1, JAG1, FAM20C, CX3CL1, RPS16, CAT, COPA, PLCG1, PDCD10, FKBP4, RAET1L, DPP3, EIF3A, PTX3, YBX3, RAE1, CAPS, PCBP2, GCNT2, NT5E, IQGAP1, VASP, ILF2, SNX4, NAGA, RABGGTA, S100A8, HYOU1, PIP, USP14, TNFRSF1A, ISOC1, IDS, B3GAT3, COL5A3, STUB1, LGALS1, DDTL, CKMT1A, IGFBP5, SEC23B, AP2A2, FAT1, C1R, GNS, FSTL3, TAGLN, RPIA, SELENBP1, EEF1B2, FBLN2, PRDX2, NT5C2, RAN, UCHL5, CRABP2, ARPC3, DBI, DCTN1, UBA2, KHSRP, VASN, LARS1, NRP1, HMGB2, PDGFC, SH3BGRL2, RPS11, ALDH7A1, ACY1, PIP4K2A, ZRANB2, NOTCH2, CAPZA2, COPB2, MATR3, HNRNPA1L2, ACIN1, PTGFRN, SERPINB1, EIF3I, EDIL3, HNRNPH3, FDPS, ABCA5, ALDOA, DYNLRB1, TFPI, CADM1, G3BP1, KTN1, F5, RRM2, CSE1L, KRTAP4-5, PABIR1, RPS12, NAGLU, SEMA3C, CLN5, NUCLEOLIN, PSPC1, CCL2, LAMC2, NUDC, MFGE8, DPYSL2, VTA1, PAFAH1B2, COX6B1, LLGL2, KRT4, KLK11, KPNA6, USH2A, DHRS1, HDGF, COPB1, RANGAP1, ADK, FBP1, MAN2B1, SUCLG1, IMPA1, RTRAF, DLD, HMGCS1, PPP1CA, GNB1, PHPT1, HSPA4L, ACTN1, IGSF1, KYAT3, WASL, PTGES3, SRSF3, EIF2S1, PSMD10, LRRFIP1, CSRP1, UGDH, CZIB, MYO6, SERPINC1, CIT, GOT1, U2AF1, AXL, CCT2, LMAN1, PVR, SNRPD3, CAP2, PPP6R3, PADI2, ATP6AP2, MAT2A, FADD, MRPL27, CFL1, MAN2C1, AK1, NOL3, PNP, PSAP, SPR, SF3B3, STC2, HEXIM1, POFUT1, ARPC5, HSPA1A, PSMC1, TSPAN3, BRK1, IDH1, POR, NUP88, NANS, EPHB3, TPM3, BRPF3, PITHD1, SLC4A5, NPM1, UBE2H, KDM1A, CAPRIN1, WRAP53, PDIA4, GSN, TRPS1, BTF3, TUBB4B, AKR1C3, RAP2C, KRT10, ASAH1, ARF5, SQSTM1, ARHGDIA, HK1, HDAC2, QPCT, B4GALT1, ADGRG6
Column: CAS-107-828-s005.xlsx-Sheet1-Unnamed_1
Caption: Table S2. Identification of secretomes from four breast cancer cell lines (MCF‐7, MDA‐MB‐231, SK‐BR‐3 and Hs578T) by liquid chromatography–tandem mass spectrometry  Click here for additional data file

Paper: PMC4968593
